Paper: PMC4474391
Gene lists read by software from the paper's tables and supplementary files (Rummagene). Names were converted to human gene symbols, whatever the organism studied; row order is not kept.

Column: ijn-10-3973.nxml--Formulation
Caption: of the 15 formulations and the observed responses of these formulations are listed in **Table 3**  Composition of nanoemulsion hydrogel formulations of acyclovir and their observed responsesF1F2F3F4F5F6F7F8F9F10F11F12F13F14F15
Genes (10): F12, F5, F8, F3, F2, F7, F9, F11, ATP5PF, F10
